Paper: PMC8129510
Source: Rummagene, which extracts columns of genes from supplementary tables. Genes are given as human symbols even where the study used another organism, and not in the table's order.

Column: fimmu-12-658420.nxml--Category
Caption: governing various categories of mitochondrial functions with 2-fold up- or down-regulation are listed in **Table 2**  Up- and down-regulated metabolic genes in CD4 T Cells with >2-Fold ChangesGlycolysisLDHAL6A-2.0675935FBP12.9234060-2.38091152.0310869ACACB2.0050154-2.15638772.5258243SDHAF1ACADSB2.1914564AMPD3NDUFB4TFAMTKTL1ACSM2B2.3388297SLC1A5EHHADH2.0483894ADCY72.29262442.0183968Lactate production and transportersTKTL2IMPDH2
Genes (15): ACSM2B NDUFB4 ACACB TKTL2 LDHAL6A TFAM FBP1 EHHADH ADCY7 ACADSB IMPDH2 TKTL1 SLC1A5 SDHAF1 AMPD3
